Paper: PMC12860745
Source: Rummagene, which extracts columns of genes from supplementary tables. Genes are given as human symbols even where the study used another organism, and not in the table's order.

Column: mmc1.xlsx-Suppl_Table_3_score-site-Kinase
Genes (271): AAK1, ACVR1, ACVR1B, ACVR1C, ACVR2A, ACVR2B, AKT1, AKT2, AKT3, ATM, ATR, AURKA, BCKDK, BMP2K, BMPR1A, BMPR1B, BMPR2, BRAF, BRSK1, BRSK2, BUB1, CAMK1D, CAMK1G, CAMK2A, CAMK2B, CAMK2D, CAMK2G, CAMK4, CAMKK1, CAMKK2, CDC42BPA, CDC42BPB, CDC7, CDK1, CDK10, CDK12, CDK13, CDK14, CDK15, CDK16, CDK17, CDK18, CDK19, CDK2, CDK3, CDK4, CDK5, CDK6, CDK7, CDK8, CDK9, CDKL1, CDKL2, CDKL5, CHEK1, CHEK2, CHUK, CILK1, CLK1, CLK2, CLK3, CLK4, CSNK2A1, CSNK2A2, DAPK1, DAPK2, DAPK3, DCLK1, DCLK2, DSTYK, DYRK1A, DYRK1B, DYRK2, DYRK3, DYRK4, EEF2K, EIF2AK1, EIF2AK2, EIF2AK3, EIF2AK4, ERN1, FAM20C, GAK, GCK, GRK1, GRK2, GRK3, GRK4, GRK5, GRK6, GRK7, GSK3A, GSK3B, HASPIN, HIPK1, HIPK2, HIPK3, HIPK4, HUNK, IKBKB, IKBKE, IRAK1, IRAK4, LATS1, LATS2, LRRK2, MAK, MAP2K1, MAP2K2, MAP2K5, MAP3K1, MAP3K10, MAP3K11, MAP3K15, MAP3K19, MAP3K2, MAP3K20, MAP3K21, MAP3K3, MAP3K5, MAP3K6, MAP3K9, MAP4K1, MAP4K4, MAP4K5, MAPK1, MAPK10, MAPK11, MAPK15, MAPK3, MAPK7, MAPK8, MAPK9, MAPKAPK2, MAPKAPK3, MAPKAPK5, MARK1, MARK2, MARK3, MARK4, MASTL, MELK, MINK1, MKNK1, MKNK2, MOK, MOS, MST1, MTOR, MYLK, MYLK2, MYLK3, MYLK4, MYO3A, MYO3B, NEK1, NEK11, NEK2, NEK3, NEK4, NEK5, NEK6, NEK7, NEK8, NEK9, NIM1K, NLK, NUAK1, NUAK2, OSR1, PAK1, PAK2, PAK3, PAK4, PAK5, PAK6, PASK, PBK, PDK1, PHKG1, PHKG2, PIM1, PIM2, PIM3, PINK1, PKD1, PKD2, PKN1, PKN2, PKN3, PLK1, PLK2, PLK3, PLK4, PRKACA, PRKACB, PRKCA, PRKCB, PRKCD, PRKCE, PRKCG, PRKCI, PRKDC, PRKG1, PRKG2, PRKX, RAF1, RIPK1, RIPK2, RIPK3, RIPK4, ROCK1, ROCK2, RPS6KA1, RPS6KA2, RPS6KA3, RPS6KA4, RPS6KA5, RPS6KA6, RPS6KB1, RPS6KB2, SBK1, SGK1, SGK3, SIK2, SIK3, SLK, SMG1, SNRK, SRPK1, SRPK2, SRPK3, STK10, STK11, STK17A, STK24, STK25, STK26, STK3, STK32B, STK32C, STK33, STK38L, TAOK2, TBK1, TGFBR1, TGFBR2, TLK1, TLK2, TNIK, TP53RK, TRPM6, TRPM7, TSSK1B, TSSK2, TSSK3, TSSK4, TSSK6, TTBK1, TTBK2, TTK, UHMK1, ULK1, ULK2, ULK3, VRK1, VRK2, WNK1, WNK2, WNK3, WNK4

Column: mmc1.xlsx-Suppl_Table_3_score-site-Gene_Name
Genes (311): AAK1, ACVR1, ACVR1B, ACVR1C, ACVR2A, ACVR2B, ACVRL1, AKT1, AKT2, AKT3, ALPK1, ATM, ATR, AURKA, AURKB, AURKC, BCKDK, BMP2K, BMPR1A, BMPR1B, BMPR2, BRAF, BRSK1, BRSK2, BUB1, CAMK1, CAMK1D, CAMK1G, CAMK2A, CAMK2B, CAMK2D, CAMK2G, CAMK4, CAMKK1, CAMKK2, CDC42BPA, CDC42BPB, CDC7, CDK1, CDK10, CDK12, CDK13, CDK14, CDK15, CDK16, CDK17, CDK18, CDK19, CDK2, CDK3, CDK4, CDK5, CDK6, CDK7, CDK8, CDK9, CDKL1, CDKL2, CDKL5, CHEK1, CHEK2, CHUK, CILK1, CIT, CLK1, CLK2, CLK3, CLK4, CSNK1A1, CSNK1A1L, CSNK1D, CSNK1E, CSNK1G1, CSNK1G2, CSNK1G3, CSNK2A1, CSNK2A2, DAPK1, DAPK2, DAPK3, DCLK1, DCLK2, DMPK, DSTYK, DYRK1A, DYRK1B, DYRK2, DYRK3, DYRK4, EEF2K, EIF2AK1, EIF2AK2, EIF2AK3, EIF2AK4, ERN1, ERN2, FAM20C, GAK, GRK1, GRK2, GRK3, GRK4, GRK5, GRK6, GRK7, GSK3A, GSK3B, HASPIN, HIPK1, HIPK2, HIPK3, HIPK4, HUNK, IKBKB, IKBKE, IRAK1, IRAK4, LATS1, LATS2, LRRK2, MAK, MAP2K1, MAP2K2, MAP2K5, MAP3K1, MAP3K10, MAP3K11, MAP3K12, MAP3K14, MAP3K15, MAP3K19, MAP3K2, MAP3K20, MAP3K21, MAP3K3, MAP3K5, MAP3K6, MAP3K7, MAP3K8, MAP3K9, MAP4K1, MAP4K2, MAP4K3, MAP4K4, MAP4K5, MAPK1, MAPK10, MAPK11, MAPK12, MAPK13, MAPK14, MAPK15, MAPK3, MAPK7, MAPK8, MAPK9, MAPKAPK2, MAPKAPK3, MAPKAPK5, MARK1, MARK2, MARK3, MARK4, MASTL, MELK, MINK1, MKNK1, MKNK2, MOK, MOS, MTOR, MYLK, MYLK2, MYLK3, MYLK4, MYO3A, MYO3B, NEK1, NEK11, NEK2, NEK3, NEK4, NEK5, NEK6, NEK7, NEK8, NEK9, NIM1K, NLK, NUAK1, NUAK2, OXSR1, PAK1, PAK2, PAK3, PAK4, PAK5, PAK6, PASK, PBK, PDK1, PDK4, PDPK1, PHKG1, PHKG2, PIM1, PIM2, PIM3, PINK1, PKN1, PKN2, PKN3, PLK1, PLK2, PLK3, PLK4, PNCK, PRKAA1, PRKAA2, PRKACA, PRKACB, PRKACG, PRKCA, PRKCB, PRKCD, PRKCE, PRKCG, PRKCH, PRKCI, PRKCQ, PRKCZ, PRKD1, PRKD2, PRKD3, PRKDC, PRKG1, PRKG2, PRKX, PRP4K, RAF1, RIPK1, RIPK2, RIPK3, RIPK4, ROCK1, ROCK2, RPS6KA1, RPS6KA2, RPS6KA3, RPS6KA4, RPS6KA5, RPS6KA6, RPS6KB1, RPS6KB2, SBK1, SGK1, SGK3, SIK1, SIK2, SIK3, SLK, SMG1, SNRK, SRPK1, SRPK2, SRPK3, STK10, STK11, STK16, STK17A, STK24, STK25, STK26, STK3, STK32B, STK32C, STK33, STK38, STK38L, STK39, STK4, TAOK1, TAOK2, TAOK3, TBK1, TGFBR1, TGFBR2, TLK1, TLK2, TNIK, TP53RK, TRPM6, TRPM7, TSSK1B, TSSK2, TSSK3, TSSK4, TSSK6, TTBK1, TTBK2, TTK, UHMK1, ULK1, ULK2, ULK3, VRK1, VRK2, WNK1, WNK2, WNK3, WNK4
